Paper: PMC7553949
Gene lists read by software from the paper's tables and supplementary files (Rummagene). Names were converted to human gene symbols, whatever the organism studied; row order is not kept.

Column: 41416_2020_Article_988.nxml--Serum_cytokine
Caption: and TRAIL in patients who attained clinical benefit compared to patients with PD (Table **3**)  PD assessment of peripheral blood cytokinesIL17AIL2IL21PDGFBTRAIL
Genes (5): IL17A, IL2, IL21, PDGFB, TNFSF10

Column: 41416_2020_988_MOESM1_ESM.docx-2-Comparison_of_serum_cytokine_levels_ng_ml_in_matched_samples_collected_at_baseline_and_on_treatment_3
Caption: p = 0.010 were significantly correlated with TTF (full datasets included in Supplementary Table **S1**)  Tables S1 and S2
Genes (46): BDNF, CCL2, CCL3, CCL4, CCL5, CCL7, CD40LG, CSF1, CSF2, CSF3, CXCL8, CXCL9, FASLG, FGF2, HGF, ICAM1, IFNB1, IFNG, IL10, IL15, IL17A, IL17F, IL18, IL1B, IL2, IL21, IL22, IL27, IL31, IL4, IL5, IL6, IL7, IL9, KITLG, LIF, LTA, NGF, SERPINE1, TGFA, TGFB1, TNF, TNFSF10, VCAM1, VEGFA, VEGFD
